Paper: PMC8486213 (part 13 of 18)
Gene lists read by software from the paper's tables and supplementary files (Rummagene). Names were converted to human gene symbols, whatever the organism studied; row order is not kept.

Column: CAS-112-4377-s001.xlsx-Supplementary_Table_8-Unnamed_143
Caption: Research [JFCR]. Clinical information of samples analyzed in this study is shown in Table **[Link]**  Supplementary Material  Click here for additional data file
Genes (88): ADORA2A, ADRB2, AHNAK, AK3, APP, BTBD3, CCL2, CCL20, CCND1, CD44, CDK4, CENPM, CXCR6, DCTN1, EGFR, ELOB, FBXO2, FERMT2, FGF20, GALE, GH2, GLB1, GRB7, HAS2, IL7, IRF4, ITGA9, KCNJ4, LAMP3, LDHC, LPIN3, LSM7, LYN, MAP2K1, MAPK3, MCEE, MCHR1, MOGS, MYC, NDUFAB1, NPR2, OR51B5, OR6B3, OR6C6, ORC2, PAX3, PDE4DIP, PIN1, PLA2G7, PLK1, PPP2R1B, PPP2R5A, PPP2R5B, PPP3CA, PPP5C, PRDX6, PRKACA, PSEN2, PSMD11, PSMD12, PSMD4, PTAFR, RAC1, RAD21, RGR, RNF19B, RPL17, RPS27, SAA1, SEH1L, SF3B5, SIRPA, SLC1A7, SLC25A6, SLC2A5, SLCO4A1, SNCA, SRP9, TGIF1, TMEM97, TOMM22, TPD52, UNC5A, UQCRC1, USP15, VEGFB, WNT10A, ZNF143

Column: CAS-112-4377-s001.xlsx-Supplementary_Table_8-Unnamed_144
Caption: Research [JFCR]. Clinical information of samples analyzed in this study is shown in Table **[Link]**  Supplementary Material  Click here for additional data file
Genes (85): ACAT1, ADRA2B, ADRB3, AGL, ALG5, AP1G1, ARPP19, ASAH2B, BATF, BCAP31, BMF, BPGM, CAT, CCL21, CCR5, CCR9, CDK4, CDK5R1, CXCL8, DKK1, ERH, ERP29, FBXW8, FGF13, GHSR, GLRX, GPER1, GRB14, GRB7, ICOSLG, IFNW1, IL2RG, ITGAV, ITPKB, KCNJ5, LEF1, LLGL1, LXN, MAP2K1, MAP2K2, MAP3K3, MAPT, MED24, NDUFA9, NOTCH2, NPR1, NUDT21, NUP37, OR10AG1, OR4B1, ORC4, PDGFA, PFN4, PGM2, PLCG2, POLE, PPP2R5A, PPP2R5B, PPP3CC, PRKCD, PRKCH, PSMD12, PSMD13, PSMD5, RAC2, RAE1, RGS1, RIOK3, RNF19B, RPL18, RPS27A, RTN4, S100A12, SLBP, SLC3A1, SLC46A3, SLC67A1, SLCO3A1, SRP14, TNFRSF21, TPP2, VIP, VKORC1, VPREB1, XCL1

Column: CAS-112-4377-s001.xlsx-Supplementary_Table_8-Unnamed_145
Caption: Research [JFCR]. Clinical information of samples analyzed in this study is shown in Table **[Link]**  Supplementary Material  Click here for additional data file
Genes (86): ALG8, ATG4B, B4GALNT2, BAD, BCL11B, BCL2, CACNG6, CCL22, CD70, CDKN1A, CENPA, CENPO, CIITA, CLIP1, CMTR1, COPS5, CXCR1, DDOST, DNMBP, DRAM1, EGFR, ERBB3, FBXO6, FLNC, GM2A, GMPPB, GNA12, GPBAR1, GRB2, GRK2, H2AZ1, HELZ2, ICA1, IFITM1, ITGB1, KCNJ6, LIFR, LTB4R2, MAP2K2, MAPK13, MLNR, MRPS11, NDUFA7, NDUFB10, NELFE, NGFR, NOTCH3, NPFFR1, NPM1, OMD, OR4X2, OR5J2, ORC5, PDE10A, PHF5A, PPP2R5C, PPP2R5D, PPP2R5E, PRKCZ, PSMD13, PSMD7, PSME1, PTGDS, PTK6, RAF1, RASAL2, RBX1, RGS4, RPL14, RPL18A, SCG3, SIDT2, SLC3A2, SLC6A1, SLCO1B3, SMPD1, SNAI2, SRP19, STARD3, STEAP3, TJP2, TLR9, TNFRSF8, TSHB, VPS37B, WNT4

Column: CAS-112-4377-s001.xlsx-Supplementary_Table_8-Unnamed_146
Caption: Research [JFCR]. Clinical information of samples analyzed in this study is shown in Table **[Link]**  Supplementary Material  Click here for additional data file
Genes (85): ADORA2B, ALG12, ATP6V0C, AUTS2, B4GALT1, BRMS1L, CACNA1F, CANT1, CCL25, CCR6, CENPU, CSGALNACT2, CX3CR1, CXCR2, DEFA1, DLAT, DST, ENTPD6, ETF1, FABP5, FBXO4, FOXJ2, GABARAPL2, GAPDHS, GMPPA, GPD1, GPR39, HOMER1, HOXC10, IL10RA, IL22RA2, IL2RB, IL4R, ITGB3, KCNJ8, LHB, LSM10, MARK2, MPP2, MTERF1, NCOA1, NDUFA8, NDUFS8, NEDD9, NMUR2, NOTCH4, OR1Q1, OR4C13, OR8D4, PAFAH1B1, PARD6G, PCNT, PDGFB, PDGFC, PHEX, PIAS1, PITPNC1, PPARGC1A, PPP2R5D, PPP3R1, PRNP, PSMB3, PSMD8, PSME1, PSME2, PSMF1, PTEN, RACGAP1, RAP1A, RGS1, RGS18, RGS7, RNF125, RPL19, RUNX1, SEC13, SLC39A5, SLC4A1, SLC6A3, SMAD3, SMPD2, SRP54, SRSF6, SYNGR2, TSLP

Column: CAS-112-4377-s001.xlsx-Supplementary_Table_8-Unnamed_147
Caption: Research [JFCR]. Clinical information of samples analyzed in this study is shown in Table **[Link]**  Supplementary Material  Click here for additional data file
Genes (86): ADRB1, AGRN, AKR1B10, ALMS1, B2M, B3GNT4, BCL2, BIK, BRS3, CACNG7, CAV3, CBLB, CCL11, CCR7, CENPK, CNOT6, COL9A1, CPSF7, CTPS1, CXCL10, CXCL6, CYSLTR2, DEFA3, DGAT1, DGKA, DHCR24, DNAH3, DNAJB4, ENTPD2, EREG, ETS1, FBXO3, FFAR1, FSHR, GALM, GMPR2, GNGT2, GPD2, GSK3B, GUCY1A2, IFRD1, IL4, ITPR1, KCNJ9, KIDINS220, KRT13, MAGED1, MEST, MRPL15, MT2A, NDUFC1, NPPA, NUP85, OASL, OR4C12, OR4X1, PDGFA, PDGFRA, PDK4, PPP2CA, PPP2R5C, PPP2R5E, PRELP, PSMD9, PSME2, PSPN, PTGR1, RAP1B, RGS12, RPL21, RPS6KA5, SAT1, SEC61A1, SLC24A5, SLC31A1, SLC35D1, SLC4A2, SLC6A11, SLC6A12, SRP68, SRSF9, SYCP3, TCEA1, TET1, TPM4, VCL

Column: CAS-112-4377-s001.xlsx-Supplementary_Table_8-Unnamed_148
Caption: Research [JFCR]. Clinical information of samples analyzed in this study is shown in Table **[Link]**  Supplementary Material  Click here for additional data file
Genes (85): ACVRL1, ADRB2, ADRM1, AQP9, ARHGAP5, BHLHE40, CBL, CCR8, CHST12, CSF2, CUL4A, CXCL11, CYB5A, DCN, DCTN4, DEFA4, DGKB, DOCK4, DPYSL5, DSN1, ENTPD5, FFAR3, GAD2, GALNT14, GCNT2, GMNN, GNA13, GNAL, GNB4, GUCY1A1, IL4R, INSL3, ITPR2, JAK1, KCNJ10, KCNQ2, KRT15, LAT, LHCGR, LSM2, MAP2K4, MCM10, MX1, NCBP2, NDUFC2, NME1, NR4A2, NRXN2, NUP205, OR51V1, P2RX6, PABPN1, PDCD4, PEX11A, POU2F1, PPP2CB, PPP2R5B, PRELID3B, PREX1, PSMD10, PSMD6, RAD50, RHO, RIOK3, RIPK2, RNF4, RNMT, RPL22, SLC13A5, SLC5A1, SLC6A12, SLCO1B3, SMAD4, SOCS1, SQSTM1, SRP72, SSRP1, TIMM10, TIMM22, TP53, TPRKB, TRPC7, UQCR11, VEZF1, XCL2

Column: CAS-112-4377-s001.xlsx-Supplementary_Table_8-Unnamed_149
Caption: Research [JFCR]. Clinical information of samples analyzed in this study is shown in Table **[Link]**  Supplementary Material  Click here for additional data file
Genes (87): ADRB3, ALG6, ARSJ, ATF2, BCAR1, BCL2L2, CD69, CDH1, CENPT, CHRM1, COX17, CXCL5, CYP4F11, DEFA5, DGKG, EIF4G3, ELL, ENTPD3, EOMES, EPHA2, EPHB2, FFAR2, FLNA, FZD2, GH1, GJA1, GLO1, GORASP1, GRB2, GUCY1B1, HAS1, HAX1, HDAC3, HTR4, KCNJ11, KCNMB2, KCNQ3, KISS1, KLHL20, KPTN, KRT15, LDHA, LPIN2, MAP3K20, MMP12, MX2, NDUFA6, NDUFS1, OPN1SW, OR6C65, OR8D1, PAK6, PCM1, PDE4B, PDGFB, PLA2G4D, PPP1R3C, PPP2R1A, PRIM1, PSD, PSMD11, PTAFR, PTPRD, PTPRG, RANBP2, RNF6, RNGTT, RPL23A, RRP8, RTN3, SELP, SERPINE1, SLC18A2, SLC5A2, SLC7A1, SLC9A9, SMAD2, SORD, SPRY3, SRPRA, STAB2, SUPT4H1, TAC1, TOB1, TRA2B, TRIB3, UBA52

Column: CAS-112-4377-s001.xlsx-Supplementary_Table_8-Unnamed_150
Caption: Research [JFCR]. Clinical information of samples analyzed in this study is shown in Table **[Link]**  Supplementary Material  Click here for additional data file
Genes (85): ATP11C, B9D2, BDKRB1, CCL4L1, CCNC, CCNH, CENPH, CHRM2, CHUK, CMPK2, COG2, CSE1L, DEFA6, DGKH, DST, ECI1, FBXO4, FEZ1, FOXN3, GH2, GPR65, GRK2, GRM1, H3-3A, H4C9, HSPA9, IL1A, IL4I1, IL5, KCNIP3, KCNJ12, KCNK5, KLHL24, KNG1, KRAS, LARGE1, MANEA, MAPK3, MAPK8IP2, MED31, MYD88, NDUFAB1, NDUFV2, NDUFV3, NEDD4, NOP2, NUDT5, OR6C68, OR8D2, PAK1, PAX4, PC, PCNA, PDGFRB, PHGDH, PMP22, POTEM, PPP2R1B, PRIM2, PRKACA, PSMB10, PSMD12, PTGER1, RAC1, RGMA, RPL24, RPL3, RPS27A, RUNX1, SERPINE1, SFRP5, SLC18A3, SLC30A3, SLC5A3, SLC7A2, SNN, SOCS3, SPHK2, SSR1, SUMF1, SUPT5H, TACR2, UBE2S, UGCG, XCL1

Column: CAS-112-4377-s001.xlsx-Supplementary_Table_8-Unnamed_151
Caption: Research [JFCR]. Clinical information of samples analyzed in this study is shown in Table **[Link]**  Supplementary Material  Click here for additional data file
Genes (82): ACHE, ACVR2B, ADORA3, BDKRB2, BTG2, CCNO, CDK2, CPE, CROT, CUL1, CX3CL1, CXCL16, CYFIP1, DEFB1, DGKQ, EGF, ENTPD1, ERBB2, FAS, FDX1, G3BP2, GALNT12, GMPS, GRM2, H2AC14, H3-3B, HMGA1, HSPD1, HTR5A, IGFBP4, IKBKG, IL13RA1, JMJD7-PLA2G4B, KCNJ14, KIF4B, KIFAP3, LAD1, LPIN1, MBOAT7, MED30, MED4, MRPL11, MXD1, NCAM1, NDEL1, NDUFB6, NPSR1, OR1Q1, OR8B4, PAICS, PCNT, PIK3CG, PLEK, PMM1, PPP2R5D, PRKACA, PRKACB, PRPF4, PSMA2, PSMD13, PTGFR, PTRH2, RAF1, RHOA, RHOF, RNF123, RPL26, RPL3L, SCARB1, SFRP4, SLC22A2, SLC27A6, SSR2, TAC3, TAF1, TP53INP2, TRPC7, UBA1, UBA52, UBE2L6, VEGFD, ZNF571

Column: CAS-112-4377-s001.xlsx-Supplementary_Table_8-Unnamed_152
Caption: Research [JFCR]. Clinical information of samples analyzed in this study is shown in Table **[Link]**  Supplementary Material  Click here for additional data file
Genes (85): ACOX1, ALG9, ANAPC5, AXL, BMP1, BUB1, CD55, CDH13, CDR2, CDT1, CEP72, CERS4, CHRM4, COPA, COX6B2, CRK, CXCL12, DEFB4A, DNAJA1, EIF3D, EIF4E2, FLVCR1, FXN, GPR3, GRB2, GRHL1, GRIN3A, GRM3, H2AC6, HBB, HRAS, HTR6, KCNJ15, LHB, MAP4K3, MED14, MPZL2, NDUFS4, NEDD4, NHP2, NOL3, ONECUT1, OR52E2, OR7D2, OR9G4, OTUD5, PAK5, PARD6G, PDGFRA, PDHA1, PFAS, PIM1, PPP4R2, PRKACG, PSME1, RAC1, RAF1, RALA, RHOB, RHOH, RPL27, RPL4, RRP9, SAA1, SDHC, SHC1, SLC25A1, SLC5A5, SNAP25, SOCS7, SRSF11, SS18, SSR3, ST8SIA6, STAG1, STAT5A, TACR1, TAF4, TIMP2, TPD52L1, TUBB2B, UBA7, UBE2O, XRCC3, ZNF589

Column: CAS-112-4377-s001.xlsx-Supplementary_Table_8-Unnamed_153
Caption: Research [JFCR]. Clinical information of samples analyzed in this study is shown in Table **[Link]**  Supplementary Material  Click here for additional data file
Genes (84): ACVR2A, ANAPC7, ANKH, ARHGAP29, ARSJ, BRAF, BUB1B, CCL5, CCND3, CD274, CD44, CDC6, CERS2, CFD, CHRM3, CLDN3, CLNS1A, COX4I2, CRKL, CXCL14, DAP3, DENND5A, DGKA, EEF1E1, EFTUD2, GART, GNB4, GRID2, GRM4, H2AC4, HBD, HRH1, HTR7, IFI30, IGSF6, IL5RA, KCNJ16, LHCGR, LRP1, LUC7L3, MED15, MED21, MEFV, MMP2, MMP8, MRPS12, NDUFB7, NFKB2, NOD1, NPFFR1, NQO1, NT5C1B, NUP133, OR10A4, OR52J3, OXER1, P2RY12, PLA2G6, PRKCSH, PSME2, PTK2, RALB, RAP1GDS1, RFC4, RHOC, RPL14, RPL30, RPL5, SAMM50, SDC2, SEC13, SEH1L, SH3KBP1, SLC39A3, SLC6A1, SOS1, SSR4, TACR3, TAF4B, TBC1D30, TRAIP, TUSC3, UBE2A, WNT1

Column: CAS-112-4377-s001.xlsx-Supplementary_Table_8-Unnamed_154
Caption: Research [JFCR]. Clinical information of samples analyzed in this study is shown in Table **[Link]**  Supplementary Material  Click here for additional data file
Genes (82): ACAA1, ACVR1B, AGRN, ANAPC11, APRT, ARL4A, ARSI, BLMH, CA2, CASP6, CBR4, CCL16, CCL3L3, CCND1, CCND2, CDK5RAP2, CEL, CFH, COX10, CSGALNACT1, CXCR5, DEFB103B, DGKB, DNM1, DPYD, DRD1, F2R, FCER1G, GM2A, GPX1, GRIN3B, GRM6, H2AC18, HBE1, HPRT1, HTR2A, ICAM5, ITGA2, ITGB8, KCNK1, KIF18A, LTA4H, MAFA, MAPK1, MED23, MYO1E, NDUFV1, NPS, NRAS, NUP155, OR4N4, OR5D16, PIK3R1, PLA2G2E, PLBD1, PPM1D, PRMT5, PRNP, PSPH, PVR, RACGAP1, RALGDS, RASAL2, RPL23, RPL27A, RPL6, RUNX1T1, SCUBE2, SEC14L2, SEMA6D, SLC25A38, SLC39A2, SLC6A2, SNRNP40, SRGAP1, STX1A, TAF5, TBXA2R, TCL1A, TRIM28, TRIM33, UBE2B

Column: CAS-112-4377-s001.xlsx-Supplementary_Table_8-Unnamed_155
Caption: Research [JFCR]. Clinical information of samples analyzed in this study is shown in Table **[Link]**  Supplementary Material  Click here for additional data file
Genes (81): ACVR1, AGER, ARFGAP2, BLVRA, CCL19, CCL24, CCNB2, CDC20, CDC42, CLN6, CUL5, CXCL10, DDX23, DGKG, DOCK2, DRD2, ENDOD1, FLNA, GINS2, GRM7, H2AC20, HADHA, HBG2, HTR2C, IDH3G, IKBKG, IL13, IL6, ISG15, KCNK2, L1CAM, LPCAT1, MAPK1, MAS1, MC1R, MED17, NDUFB8, NEFH, NME1, NUP88, OR2Z1, OR4K1, PDIA3, PGAP1, PGD, PGR, PJA1, PLA2G10, PLAG1, PRKAR2B, PRPS1, PRPS1L1, PSEN2, PYCR1, RAP1A, RBSN, RDX, RGS2, RHOT1, RIGI, RPL28, RPL7, RPS12, RSL1D1, SDF2L1, SEMA6A, SLC2A8, SLC6A3, SMC1A, SNCG, STXBP1, TACR3, TAF6, TAPBP, TBP, TENT5C, TRH, UBE2D1, VHL, VWF, WNT7A

Column: CAS-112-4377-s001.xlsx-Supplementary_Table_8-Unnamed_156
Caption: Research [JFCR]. Clinical information of samples analyzed in this study is shown in Table **[Link]**  Supplementary Material  Click here for additional data file
Genes (80): ABCC3, ACAA1, ACTN2, ALDH18A1, AMD1, ANXA5, AP2S1, CBLB, CCL20, CDC7, CPAP, DAPK2, DDX39A, DGKH, DRD3, DYNC1H1, EDEM3, EPS8L2, F2, FBXO34, FKBP2, FOXO3, GPRC5B, GRM8, GSK3A, HADHB, HDAC1, HNRNPC, HR, HRAS, HTR2B, IL6ST, KCNK3, MAP4K4, MAPK3, MC2R, MED26, MFAP5, MYH9, NDUFS6, NUP155, NUP93, OAS1, ONECUT3, OR10H5, OR4D6, PAK1, PDCD4, PDE4B, PIF1, PIK3R2, PKP1, PNPLA3, PPARA, PPAT, PRPS2, PXN, RAB5B, RASGRF1, RNF25, RPL29, RPL7A, RPS6KA1, RSF1, SERINC1, SHTN1, SLC25A28, SLC40A1, SLC6A6, SNX14, SPHK1, SRSF2, TAF9, TAP1, TRHR, TXN, UBA52, UBE2D2, VAMP2, VEGFD

Column: CAS-112-4377-s001.xlsx-Supplementary_Table_8-Unnamed_157
Caption: Research [JFCR]. Clinical information of samples analyzed in this study is shown in Table **[Link]**  Supplementary Material  Click here for additional data file
Genes (80): ACADSB, AP2M1, ARSH, BACH1, BLNK, BMPR1B, CALR, CCL21, CCND3, CD209, CD80, CDC45, CENPN, CHST7, COPS5, COQ9, CTSV, CXCL1, CYFIP2, DARS1, DGKQ, DRD5, DYNC1I1, EIF4A3, F2R, FDXR, GINS2, GSK3B, H2BC13, HADH, HDAC2, HK1, HNRNPU, IRF6, IRS4, KCNMB1, LCP2, LSP1, MAPK7, MARCKS, MC3R, MED27, NDUFB9, NME7, NUP93, OAS2, OR2L13, OR5A1, P2RX6, PAM, PDGFB, PLK1, PPARD, PTHLH, PTPN1, RAB4A, RABGAP1L, RASA2, RASGRF2, RDH11, RHOG, RPL31, RPL8, RPS6KA2, RPS6KA5, SCARB1, SLC44A4, SLC6A7, SMOX, SOD1, SPTBN4, SQOR, SYN1, TAF10, TM4SF1, TNFRSF13B, TRIO, UBE2D3, WNT7B, XPO1

Column: CAS-112-4377-s001.xlsx-Supplementary_Table_8-Unnamed_158
Caption: Research [JFCR]. Clinical information of samples analyzed in this study is shown in Table **[Link]**  Supplementary Material  Click here for additional data file
Genes (82): ACTN3, AGT, APLP2, B3GALT6, BLCAP, BRAF, CAPN5, CBL, CCL25, CCR1, CREB3L2, CXCL2, CXCR4, DHX38, DYNC1I2, EHD4, ENOPH1, GCA, GCGR, GPX4, H2BC15, HEXA, HGF, HK2, HNRNPD, ICOS, IL10RA, IL12B, IL25, IRF7, KCNN1, LAMB1, LDHB, MALL, MAPK8, MC4R, MED7, MIS12, MIS18A, NCOR2, NDUFS5, NEDD9, NR3C1, NT5C, NUF2, NUP107, NUP58, OAS3, OR14A16, OR5D13, OR7D2, PAK5, PBK, PDPN, PPARG, PTDSS2, PTPRC, RCC2, RDH11, RELA, RPL32, RPL9, RPS6KA3, SLC6A8, SLC6A9, SLC8A2, SOS1, SST, ST8SIA2, SYN2, TAF11, TGFBR3, TNFAIP3, TNFAIP8, TRIM29, TRPC3, TTPA, TUBB2B, UBE2E1, VCAM1, WIZ, XRCC6

Column: CAS-112-4377-s001.xlsx-Supplementary_Table_8-Unnamed_159
Caption: Research [JFCR]. Clinical information of samples analyzed in this study is shown in Table **[Link]**  Supplementary Material  Click here for additional data file
Genes (82): ACVR2A, AGTR1, ALLC, ANAPC2, AQP3, AVPR1A, BCAT1, BDKRB1, CANX, CCK, CCNL1, CENPM, CRHR2, CXCL3, CXCL6, DHX16, DYNC1LI2, EHD1, EHD2, EIF3E, ENO2, EPHA5, ETF1, G6PC2, GSK3A, H2BC14, HES6, HEXB, HK3, IKBKB, IRAK4, IRF7, KCNN2, LAMC1, LIN37, MAD1L1, MAP6, MAPK11, MC5R, MED1, MED20, MKNK2, MLLT11, MRPS30, NDUFS2, NDUFS8, NUP58, OR2V2, OR5A2, ORC5, OXER1, PDGFA, PKP2, PMS2, POLA1, POM121, RAB5A, RAC1, REEP1, RHOD, RIT2, RPL10, RPL34, SFRP4, SGPP1, SLC25A3, SLC2A5, SLC6A11, SMC1A, SOD1, SOS2, SPARC, SSPN, SSTR1, STRN, SYT1, TAF12, TNFSF15, TRPC6, UBE2E2, UNC13B, WNT8A

Column: CAS-112-4377-s001.xlsx-Supplementary_Table_8-Unnamed_160
Caption: Research [JFCR]. Clinical information of samples analyzed in this study is shown in Table **[Link]**  Supplementary Material  Click here for additional data file
Genes (77): ABCB6, ACTG2, ACTN4, AGTR2, ANAPC1, AP2S1, ASF1A, ATP1B1, AVPR1B, BDKRB2, CCNA1, CD36, CD82, CXCL11, CXCL9, CXCR3, DNM2, DOHH, DRD1, EIF4A2, EPO, FGF22, FUT4, GCLC, GCNT2, GRP, HERC5, HMOX1, HRAS, INPP5F, KCNN3, LAMC2, LEP, LGALS1, MAPK9, MCM8, MET, MRPL9, NDUFB10, NUP153, NUP37, NUP93, OR2A4, OR8D4, P2RY10, PAK3, PLA2G12A, PLA2G2E, PLA2G4B, POLD1, POLR1H, POM121, PPP3CB, PRSS3, PSMA1, PTCD3, PYGB, QDPR, RAC2, RIT1, RPL11, RPL35A, SAP30, SEC61A1, SLC6A12, SOX10, SRC, SRPX, SSTR2, ST6GAL1, STT3A, TAF13, TNFSF10, TRIM58, UBE2G1, XCL2, ZSCAN32

Column: CAS-112-4377-s001.xlsx-Supplementary_Table_8-Unnamed_161
Caption: Research [JFCR]. Clinical information of samples analyzed in this study is shown in Table **[Link]**  Supplementary Material  Click here for additional data file
Genes (76): ABLIM1, ANAPC4, APLNR, ATP2A2, B3GNT5, BCAT2, BDH2, CACNA1A, CCRL2, CENPO, COL4A2, CXCL5, DCN, DRD2, DUSP3, EFNA1, EHD2, EXOSC8, GALNT18, GLRA2, GRPR, GUCY2D, HMOX2, HRG, HRH2, IL9R, IP6K2, ITK, KATNA1, KCNN4, KIF2B, LARGE1, LMO2, MAN1A1, MAP3K11, MAPK10, MLN, MTHFD2, NDUFB4, NDUFC1, NEGR1, OR52K2, OR5F1, PDGFB, PHLDB1, PIGR, PIK3R4, PIP5K1B, PKD2, POLD2, POLE3, PPIF, PPM1A, PRKCB, PSMA2, PYGL, RACK1, RAF1, RBM8A, RGS4, RPL12, RPL37, RPS6KA1, SAA1, SH2B1, SLC7A1, SMURF2, SNN, SPRED2, SSTR3, STX4, TBP, TCEA1, TECR, UBE2G2, WNT8B

Column: CAS-112-4377-s001.xlsx-Supplementary_Table_8-Unnamed_162
Caption: Research [JFCR]. Clinical information of samples analyzed in this study is shown in Table **[Link]**  Supplementary Material  Click here for additional data file
Genes (77): ACACA, ADRA1D, AVPR1A, B3GNT8, BCKDHA, CACNA1B, CACNA2D2, CACNG1, CCL1, CDH6, CDKN1A, CENPU, CLIP2, CSRP1, CXCL1, CXCL12, CXCL9, DHRS3, DRD3, DUSP4, ECT2, ENPP2, GLRX, GMPPA, GPR132, H2BC9, HNRNPD, HSPA5, IGFBP1, IL2RA, KCNQ1, LIMK1, MAP2K3, MAPK13, MLH1, MTNR1A, MYBPC3, NDUFC2, NDUFS3, NF1, NR1D1, NTN4, NUP153, OR4D11, OR5AP2, OXTR, PDGFRA, PICALM, PIGO, PIK3CA, PIP4K2B, POLD2, POLE, PSMA3, PYGM, RAF1, RPL13, RPL37A, RPS6KA2, SELL, SH3KBP1, SLC25A12, SLC29A2, SLC2A8, SLC31A2, SLC7A2, SMC3, SPSB1, SSTR4, ST14, STXBP3, TCEA1, UBE2H, VWA5A, WNT2, XCL1, ZNF331

Column: CAS-112-4377-s001.xlsx-Supplementary_Table_8-Unnamed_163
Caption: Research [JFCR]. Clinical information of samples analyzed in this study is shown in Table **[Link]**  Supplementary Material  Click here for additional data file
Genes (75): ACKR3, ADAM23, ADRA1B, ANXA1, APOA1, B3GNT9, BCKDHB, BPNT1, CACNB1, CDC42, CENPL, CLOCK, CTNNA2, CXCL13, CXCR5, DRD5, DUSP6, EHD3, ELOC, FDFT1, FZD5, GLRA1, H2AZ1, H3C15, HMGCL, HSPB8, HSPD1, IL1A, IRF4, ITGA7, ITIH4, KCNQ2, KIFC3, LIMK2, MAML3, MAP2K1, MTNR1B, NCOA4, NDUFV2, NPFFR1, NUP107, NUP85, OR52L1, OR52M1, PIK3CB, PIK3R5, PLA2G6, PLXNB1, POLA2, POLE2, PPP3CA, PRKCA, PSMA4, PSMB8, PTPN6, RANBP2, RDX, RPL15, RPL38, RPS6KA3, S1PR1, SAT1, SERPINC1, SLC8A2, SPHK2, SSTR5, SYK, TCHH, TIMM50, TMSB4X, TNF, TSC22D1, UBA52, UBE2K, UBE2L3

Column: CAS-112-4377-s001.xlsx-Supplementary_Table_8-Unnamed_164
Caption: Research [JFCR]. Clinical information of samples analyzed in this study is shown in Table **[Link]**  Supplementary Material  Click here for additional data file
Genes (73): ADRA1A, AGT, AIFM1, AIMP2, ALG10, ANG, AP2M1, APOA1, APP, B4GALT5, BCAR1, BRS3, CACNB2, CDCP1, CXCR5, DAGLA, DSN1, DUSP7, ELOB, F13A1, FGF23, GAB2, GDE1, GLP1R, GNG12, HCRT, HDAC3, HIRA, HLA-A, HMGCR, HPSE2, HTR3A, IGFBP2, ITGA5, KCNQ3, LPAR1, MAP2K2, MED11, MRPL34, NCF4, NCOR1, NDC80, NDUFS1, NFKB1, NMB, NT5E, OR2A5, OR52B6, ORC2, PAM, PIK3CD, PLA2G10, PLA2G2F, PLCG1, PRKAR2B, PROS1, PSMA5, RGS18, ROBO1, RPL17, RPL39, RPS6KB2, SAT1, SERPINC1, SHC1, SLC8A1, SPTAN1, SYTL2, TBXA2R, TERF2IP, UBE2N, ZNF416, ZW10

Column: CAS-112-4377-s001.xlsx-Supplementary_Table_8-Unnamed_165
Caption: Research [JFCR]. Clinical information of samples analyzed in this study is shown in Table **[Link]**  Supplementary Material  Click here for additional data file
Genes (77): ALG2, ANG, APOB, ATR, BATF2, BHMT, BUB3, CACNB3, CAPN9, CCNG2, CCNK, CENPT, DAXX, DPYSL3, EGR1, EIF4H, ELOA, GLP2R, GNPAT, GPR68, GPR87, GRPR, H2BC17, HBEGF, HCRTR1, HIF1A, HLA-B, HMGCS1, IFNA5, ISCA1, KCNH2, KCNS1, LPL, MAP2K3, MCM4, NCOR2, NDUFB5, NDUFS4, NMBR, NOP56, NRP1, OR10A2, OR8K5, P2RY12, PAK1, PAK2, PIK3R1, PSMA6, ROBO2, ROCK2, RORA, RPE, RPL18, RPL41, RPS27A, RPS6KA2, S1PR3, SGMS2, SIK1, SLC6A19, SLC6A9, SLC8A3, SNF8, SORBS3, SOS1, TF, TGFBI, TLK1, TP53, TPR, TPST1, UBE2D1, UBE2V2, UNC119, WNT3, XCL2, ZNF446

Column: CAS-112-4377-s001.xlsx-Supplementary_Table_8-Unnamed_166
Caption: Research [JFCR]. Clinical information of samples analyzed in this study is shown in Table **[Link]**  Supplementary Material  Click here for additional data file
Genes (75): ABCB5, AGTR1, AKT3, APOBEC3F, AURKB, B4GALT4, B9D2, BGN, BRS3, CACNB4, CD38, CDK5, CERCAM, CLCF1, COCH, CRHR1, CRK, DCN, DGAT2, EDN1, EIF3A, ERCC6L, GAL3ST1, H2BC21, HCRTR2, HLA-B, HLA-C, HMGCS2, HSPA4L, IFNA4, KCNS2, KLF10, LEAP2, LIF, LPIN2, MAP2K6, MAPK12, MARCO, MCCC2, MRPL35, MYL9, NDUFB6, NNT, NPY, OR6B3, OR6C2, PC, PIK3R2, PPIB, PPP1R15A, PPP1R15B, PRDX3, PSMA7, QRFPR, RAP1A, RASSF5, RHBDF2, ROCK1, RPL18A, RPL36A, SKP1, SLC9A1, SMAD2, SOX9, SRC, SYNCRIP, TAC1, TAOK2, TCF7L1, TFRC, TGFB1, TPR, UBE3A, UBR1, ZNF334

Column: CAS-112-4377-s001.xlsx-Supplementary_Table_8-Unnamed_167
Caption: Research [JFCR]. Clinical information of samples analyzed in this study is shown in Table **[Link]**  Supplementary Material  Click here for additional data file
Genes (74): ACACB, ADGRE2, AGTR2, ALDH5A1, ALDH7A1, AQP8, ARHGEF12, B4GALT3, CCR1, CD14, CSF1, EDN2, EIF3B, EIF4A1, EZR, FAS, GADD45G, GATA3, GPR50, H3C1, HES1, HLA-DMA, HMGA1, IDH1, IFNA1, IFNA2, JUP, KCNS3, LATS2, MAP2K7, MDH2, MLST8, MRPS18B, NDEL1, NDUFV1, NFE2L2, NFS1, NPY1R, NRTN, NUDT15, OR51A7, OR6C4, PIK3R3, PIN1, PPP3CB, PROK1, PSMB1, PSMF1, RHOA, RPL19, RPLP0, RPS6KA1, SCD, SDC1, SIAH2, SKP2, SLC9A2, SMAD3, SPDL1, TACR2, TBCD, TFPI2, TGFB2, TGM2, TGS1, TLE3, TSG101, UBA52, USO1, VHL, VPS4B, WNT5A, XCL2, ZNF415

Column: CAS-112-4377-s001.xlsx-Supplementary_Table_8-Unnamed_168
Caption: Research [JFCR]. Clinical information of samples analyzed in this study is shown in Table **[Link]**  Supplementary Material  Click here for additional data file
Genes (75): ABCA1, ADGRL4, APLNR, B4GALT2, BCAN, CALM1, CAPZB, CDT1, CRKL, CYC1, DUSP5, EDN3, EIF2AK2, EIF3C, EIF4A2, EPRS1, F2RL2, FGF20, FKBP5, FOSB, GNAO1, H3C4, HLA-DMB, HSD3B1, HSPA9, IFNA2, IKBKG, IRF5, ITSN1, KIF23, MAOA, MBL2, MCHR2, MED24, NDUFB7, NFKBIB, NPY2R, NT5E, NUCLEOLIN, OR51T1, OR8S1, P2RX4, PGRMC1, PIK3R3, PLAC8, PLCG1, PPP1CC, PPP2R5B, PRKCG, PROS1, PSIP1, PSMB2, PTAFR, RAP1B, RPL21, RPLP1, RPS6KA2, SERPINA1, SGCG, SHMT1, SLC10A6, SLC9A3, SMAD4, SMPX, SST, STAM2, TAAR6, TAC1, TAC3, TGFA, TGFB3, TNFRSF6B, WNT6, ZBTB16, ZKSCAN7

Column: CAS-112-4377-s001.xlsx-Supplementary_Table_8-Unnamed_169
Caption: Research [JFCR]. Clinical information of samples analyzed in this study is shown in Table **[Link]**  Supplementary Material  Click here for additional data file
Genes (77): C3, CASP3, CASR, CDC42, CHMP2A, COX7B, CTNNB1, CYP17A1, DDX39A, DEGS1, DNAJC5, DOCK2, DSC3, ECT2, EDNRA, EIF3D, EIF4E, FBP1, GPAA1, H3C3, HECTD3, HLA-DOA, HRH1, HSD3B2, IDH1, IFNA1, IFNA4, ISCU, ITGB3, KNTC1, KPNA2, LEFTY2, LGMN, LYPD3, MDM2, MED12, MEF2A, MRPL15, MYL11, NDUFS6, NPY5R, NUP54, OR51A4, OR6S1, P2RX5, PER1, PPP3CA, PSMB3, RAD23B, RELB, ROS1, RPL14, RPL22, RPLP2, RPS6KA3, RPSA, SDC2, SEH1L, SELENOI, SH3GL2, SLAMF7, SLC2A1, SLC35B2, SLC9A5, SRP9, SSTR1, STC2, TACR1, TACR2, TIAM2, TNNC1, UBA52, UCK2, UNG, ZNF248, ZNF277, ZWILCH

Column: CAS-112-4377-s001.xlsx-Supplementary_Table_8-Unnamed_170
Caption: Research [JFCR]. Clinical information of samples analyzed in this study is shown in Table **[Link]**  Supplementary Material  Click here for additional data file
Genes (78): ACHE, ACTB, ACTN2, AGXT2, AMFR, ARPP19, ASB13, ATP2C1, BORCS8-MEF2B, CA2, CACNA1H, CALM2, CALML6, CCNA1, CEP192, CFD, CKAP5, CTTN, CXCR2, DEGS1, DPM1, E2F2, EDNRB, EIF3F, EIF4G1, EPB41L3, ERBB2, GIT1, GTF2H1, H3C6, HLA-DOB, HMGCS2, HRH2, HSD11B1, HSP90AB1, IFNA5, ISOC1, KIF18A, KISS1R, LDHB, MAPKAPK5, MRPS15, MUC21, MYLK, NDUFB8, NELFA, NFAT5, NTS, OR51A2, OR6F1, P2RX1, PDLIM4, PF4, PML, PNMT, PRSS2, PSMB4, PYGL, RPL23, RPL23A, RPS2, RRAS, S1PR1, SDC4, SHC1, SLC11A1, SLC6A18, SNRPB, SRP14, SSTR2, TAC3, TACR3, THBS1, TPD52, TPST2, UBE2Z, USP16, ZNF286A

Column: CAS-112-4377-s001.xlsx-Supplementary_Table_8-Unnamed_171
Caption: Research [JFCR]. Clinical information of samples analyzed in this study is shown in Table **[Link]**  Supplementary Material  Click here for additional data file
Genes (75): ACTN3, AKT1, ALDH3A2, ATP2B1, C3, CACNA1G, CALM3, CDKN1B, COX8A, CP, CTHRC1, CXCR1, DPM2, EGF, EIF3G, EIF4G2, FGF18, GLRB, GPR65, GRK6, H3C11, HLA-DPA1, HSD17B1, HTR1A, IFITM3, IFNA6, LMAN1, LPAR1, MAPK12, MASP1, MEF2C, MYO6, NADSYN1, NDP, NDUFS5, NDUFV3, NTSR1, NUP43, OR14K1, OR56B4, OR8A1, P2RY14, PCSK1N, PHKG1, PLA2G4C, PLEKHG2, PSMB5, PSMD6, RAC2, RB1, RPA1, RPL24, RPL34, RPS3, SCN1B, SERTAD1, SLC12A1, SLC5A5, SMC1A, SMC4, SRP19, SSTR3, SYNPO, TACR1, THPO, TNNI1, TOLLIP, TOMM70, TUBG1, UBA5, UBA52, UCP2, WRAP53, XPO1, ZNF287

Column: CAS-112-4377-s001.xlsx-Supplementary_Table_8-Unnamed_172
Caption: Research [JFCR]. Clinical information of samples analyzed in this study is shown in Table **[Link]**  Supplementary Material  Click here for additional data file
Genes (74): ADCY4, ARFGEF1, ARG2, BAG1, BTG2, C3AR1, CACNA1I, CD9, CDC6, CDC7, CXCL2, DHRS7B, ECM2, EIF3H, ELK1, FGF13, FUCA1, GRIP2, H3C8, HAUS2, HLA-DPB1, HMGN2, HSD17B3, HSP90B1, HTR1B, IFNA7, IL12B, IL9, INHBB, MEF2D, MTHFD2, MX1, MYH9, NDST3, NDUFB9, NEFL, OPRD1, OR2W3, OR51L1, P2RX3, PELI2, PIK3R3, PLPP1, PPP2R2C, PROZ, PSEN1, PSMB6, RABEP1, RAC3, RELA, RIPK2, RPL26, RPS3A, S1PR3, SCN2A, SLC12A2, SLCO4C1, SMPD2, SOS2, SPSB1, SRP54, SRPK1, SSTR4, STAT3, STK4, SYNJ1, TACR3, TCIRG1, TIMP1, TRIM21, UMPS, XAF1, XRCC4, ZNF304

Column: CAS-112-4377-s001.xlsx-Supplementary_Table_8-Unnamed_173
Caption: Research [JFCR]. Clinical information of samples analyzed in this study is shown in Table **[Link]**  Supplementary Material  Click here for additional data file
Genes (76): ABLIM1, AKT1, AQP1, BHLHE40, CAMK4, CCL28, CDC20, CDC45, CDCA8, CDKN1C, CRLF1, CXCL3, CYSLTR2, DGKE, EDN1, EIF3I, EP300, ERO1A, FN3K, GNA12, H3C12, HLA-DQA1, HNF4A, HRAS, HSD17B4, HTR1D, HUWE1, IDH2, IFNA8, IFNG, IKBKB, IL6ST, ISCU, KDR, LIPA, MAD2L1, MCFD2, MET, MIGA2, MSR1, NCOA3, NSF, OPRK1, OR2T3, OR5AS1, PAK3, PELI1, PLPP2, PLVAP, PPARG, PPM1B, PPP2CB, PSMB7, RNF34, RPL14, RPL27, RPS4X, RXRA, SCN2B, SLC12A4, SLC6A8, SOS1, SRP68, SRSF10, SSTR5, STK36, TAP1, TBXA2R, TLN1, TOMM5, TRH, TUBA4A, VPS45, WEE1, XRCC5, ZNF490

Column: CAS-112-4377-s001.xlsx-Supplementary_Table_8-Unnamed_174
Caption: Research [JFCR]. Clinical information of samples analyzed in this study is shown in Table **[Link]**  Supplementary Material  Click here for additional data file
Genes (76): ABCG2, ACADL, ADAM17, AKT1, AKT2, APP, AQP2, AREG, C3, CALB2, CAMK2A, CCKAR, COL6A1, CUL5, CXCR4, DGKD, DHX15, EDN2, EIF3J, FZD10, GCNT1, GRHPR, GSR, H3C10, HLA-A, HLA-DQA2, HSPA8, HTR1E, IFNA10, IL7R, KCNK4, LHCGR, LMNB1, MAVS, MGLL, MMP9, MSN, MYLK2, NDUFS2, NR6A1, NUF2, OPRL1, OR10R2, OR1B1, PCSK9, PF4V1, PIGQ, PLPP3, POLR2F, PPP2CA, PRDX4, PRKACB, PSMB8, PSMC4, PTGIS, PTPRE, RAB11FIP3, RAF1, REG1A, RPL23, RPL30, RPS4Y1, SCN4A, SERPING1, SGSH, SLC13A1, SLC16A6, SMS, SNRPD1, SORD, SOS2, SRP72, TAP2, TRH, TRHR, ZNF398

Column: CAS-112-4377-s001.xlsx-Supplementary_Table_8-Unnamed_175
Caption: Research [JFCR]. Clinical information of samples analyzed in this study is shown in Table **[Link]**  Supplementary Material  Click here for additional data file
Genes (78): ABCA1, ABCB1, ABI1, ACTC1, AKT2, AQP3, ARSA, AVL9, BRS3, C3AR1, C5, CASP8AP2, CCL25, CLTA, CXCL8, DAAM1, DGAT1, DGKG, EDN3, EIF2S2, EIF4A3, ELOC, F2, F2R, FASN, FZD5, GAN, GRK6, H3C2, HLA-DRB1, HSPB1, HSPG2, HTR1F, IFNA14, IL15, IL6, ITSN1, KCNK9, MAD1L1, MAPRE3, MCM4, MDK, MYF5, NDST4, NLRC4, NPFF, NQO2, NUP133, NUP37, OPRM1, OR1J1, OR2T29, PAK2, PCK1, PHF5A, PITPNB, PPP1CA, PPP2CB, PSMB9, RFT1, RNF144B, RPL27A, RPS5, SCN5A, SLC14A1, SLC38A1, SOCS5, SRC, SRM, SRPRA, TBXA2R, TMSB4X, TNFRSF11B, TP53, TPBG, TRHR, UBA52, ZNF624

Column: CAS-112-4377-s001.xlsx-Supplementary_Table_8-Unnamed_176
Caption: Research [JFCR]. Clinical information of samples analyzed in this study is shown in Table **[Link]**  Supplementary Material  Click here for additional data file
Genes (76): ADAMDEC1, AGPAT4, ALDH3B1, APOA1, AQP4, ARSB, BRAF, C5, C5AR1, CAMK2B, CCK, CDS2, CENPQ, CHPT1, CLCA2, CLTB, DHCR7, EDNRA, ELOB, EPRS1, F2R, F2RL1, FASTKD4, GCNT3, GINS4, GNG2, GZMA, H4C1, HES1, HLA-DRB3, HTR2A, IFNA16, IL12RB1, INHA, IRF8, MAPK3, MCM7, MYF6, MYL9, MYLK3, NDUFB4, NDUFC2, NELFE, OCEL1, OR10G7, OR6V1, OXT, PCDH7, PDPK1, PEMT, PIK3CA, PKD1, PRKCD, PSMB10, PTEN, PTK2B, PTPRR, RNH1, ROCK1, RPL14, RPL28, RPS5, RPS6, RSAD2, SCN7A, SIGIRR, SLC15A1, SMARCC1, SMG7, SSR1, SUOX, TGFBI, TRIM11, TRIO, TRPC3, ZNF471

Column: CAS-112-4377-s001.xlsx-Supplementary_Table_8-Unnamed_177
Caption: Research [JFCR]. Clinical information of samples analyzed in this study is shown in Table **[Link]**  Supplementary Material  Click here for additional data file
Genes (77): ACO2, ADRA2C, APOA2, AQP5, ARHGAP35, B3GNT7, BCL2, BCL6, C5AR1, CAMK2D, CCDC28A, CCKAR, CCT7, CDK8, CEP192, CGRRF1, CLTC, CUL3, EDNRB, F2RL1, FCGR1A, GALK2, GAS1, GNG13, H4C4, HKDC1, HLA-DRB5, HRH1, HS3ST6, HSPA5, HTR2B, IFNA17, IFNAR2, IL12B, IRF8, LAMTOR3, MAPK1, MCM8, ME1, MRPS22, MTMR1, MYBBP1A, MYH9, NDUFS3, OR10G4, OR2A12, OXTR, PIK3CB, PIK3R3, PPP2R1A, PSMC1, PTGER3, RBM8A, RHOA, RPL14, RPL23, RPL29, RPS7, RREB1, SCN8A, SH3BGR, SHMT1, SLC12A2, SLC15A2, SPHK1, SRD5A1, SSR2, STAT3, STS, TAAR1, TAP2, TAT, TPP2, TRPC3, TRPC6, VPS37B, ZNF492
